Paper: PMC5763644
Source: Rummagene, which extracts columns of genes from supplementary tables. Genes are given as human symbols even where the study used another organism, and not in the table's order.

Column: 13287_2017_749_MOESM1_ESM.xlsx-Sheet1-S1_Table_List_of_Quantitative_RT-PCR_primers_and_probes_for_human_genes
Caption: mini kit (Thermo Fisher Scientific, Waltham, MA, USA). Single-stranded cDNA was synthesized from RNA (**1**)  Presenting a list of quantitative RT-PCR primers and probes for human genes. (XLSX 10 kb)
Genes (22): AFP, ALB, CER1, CPS1, CXCR4, CYP2C19, CYP2C9, CYP3A4, CYP3A5, CYP3A7, ERG, G6PC1, KLF4, LIN28A, NANOG, PECAM1, POU5F1, RBP4, SOX2, TAT, TDO2, TIE1
